Paper: PMC12593473
Gene lists read by software from the paper's tables and supplementary files (Rummagene). Names were converted to human gene symbols, whatever the organism studied; row order is not kept.

Column: fvets-12-1662962.nxml-Table_1-Gene
Genes (6): ZDHHC15, JUNB, TGFBI, IFI6, PPT2, CDHR5
